Paper: PMC12848107
Gene lists read by software from the paper's tables and supplementary files (Rummagene). Names were converted to human gene symbols, whatever the organism studied; row order is not kept.

Column: 41389_2026_598_MOESM2_ESM.docx-1-Gene_symbol
Genes (26): ATG12, ATG13, ATG14, ATG3, ATG5, ATG7, BCL2, BECN1, CTSD, CTSL, LAMP1, LAMP2, NBR1, OPTN, PIK3C3, STX17, TAX1BP1, TFEB, ULK1, VPS11, VPS16, VPS18, VPS39, VPS41, WDFY3, WIPI1

Column: 41389_2026_598_MOESM2_ESM.docx-2-Gene_symbol
Genes (28): ABLIM1, ARPC2, ATP1A1, CACNA1D, CAMK2D, CAPG, CAPZA1, DBNL, DMTN, DSC2, DSG3, EML1, EMP2, FSCN1, GSN, JUP, MYH14, MYLK4, MYO10, MYO5A, PDE4D, TNNT2, TPM3, TUBA1A, TUBA4A, TUBB2A, TUBB6, TWF2

Column: 41389_2026_598_MOESM2_ESM.docx-3-Gene_symbol
Genes (17): S100A1, S100A10, S100A11, S100A12, S100A13, S100A14, S100A16, S100A2, S100A3, S100A4, S100A5, S100A6, S100A7, S100A7A, S100A8, S100A9, S100P
